Paper: PMC7230886
Source: Rummagene, which extracts columns of genes from supplementary tables. Genes are given as human symbols even where the study used another organism, and not in the table's order.

Column: nutrients-12-00917.nxml--Primers
Caption: Assay (Invitrogen, Carlsbad, CA, USA). For evaluation of the treatment effects, genes of interest (**Table 1**)  The list of PCR primers used in this studyTATA-box binding protein (TBP)CYP1A1CYP1B1IL-17AIL-22IL-6
Genes (5): IL17A, IL6, IL22, CYP1B1, CYP1A1
